Paper: PMC11304910
Gene lists read by software from the paper's tables and supplementary files (Rummagene). Names were converted to human gene symbols, whatever the organism studied; row order is not kept.

Column: 13287_2024_3862_MOESM1_ESM.docx-0-Target
Genes (11): EOMES FASLG FOXA2 GAPDH KLF4 PAX6 POU5F1 SOX17 TBXT TP53 UBE3B
